Paper: PMC5244546 (part 1 of 2)
Source: Rummagene, which extracts columns of genes from supplementary tables. Genes are given as human symbols even where the study used another organism, and not in the table's order.

Column: 13059_2016_1137_MOESM1_ESM.xlsx-FatalControl_Only-Unnamed_0
Genes (1396): LRP1, AMZ1, SLC19A3, PLG, SPAAR, RGS2, TLCD2, LGSN, PSTPIP2, RPP25, TC2N, SLC26A5, NOXA1, UAP1L1, MYT1L, SLC2A2, FAT3, SLC3A2, PODXL, FHL2, CD163, MTTP, SLC5A1, CLEC12A, CA10, AKR1D1, EFEMP2, C5, PBX4, GUCY2F, RNASEH2C, FOXP4, EXOC3L1, KCNK2, ADGRD1, TCF4, PLIN2, CRYM, PPIL6, ACKR1, FBXL16, COL12A1, PLAC9, MMP14, ROR1, CITED4, CD59, REP15, MAPK12, GNG5, TGFBR3, SLC2A14, GRIK1, PCK1, ASRGL1, CD34, NPSR1, SAMD5, PFDN6, ELAVL4, MPPED1, COL8A1, HSPB1, MCAM, SALL1, ACSM2A, ZNF768, UQCC4, SLAMF8, HBG1, EDNRB, TNFRSF9, PLA2G7, OXER1, NDNF, GALNT14, WT1, F13A1, CHST3, RRP9, PLCE1, NPY1R, KCTD8, CFAP20DC, FRZB, SDC4, HPX, PRCD, PLEKHG7, SLC17A4, APCS, CNKSR3, ADH1C, JAM3, BHMT, GIPC2, JCHAIN, ZNF704, ADGRG2, HOXA3, TGFB3, F11, SLC18A2, ZNF347, TNFRSF11B, ERLIN1, HK3, ACTA2, TSKU, RPS6KL1, SCAND1, SNRPD1, HSPA4L, TIE1, GREB1L, JAML, FLNC, AGXT, VSTM4, SMIM29, KRT8, CIB1, CACNG2, COL1A2, ACKR3, ACSM2B, CNOT12, SLCO5A1, ADAMTSL1, GEM, MAGI2, NFKBIE, PEX5L, AMPD2, HSPA12A, SDHAF3, CEBPB, C1orf54, RBP7, PKNOX2, NKAIN2, ADAM12, HSPG2, PTGES, RHOC, MID1, ISG20, TNFRSF13C, PRKAA2, C17orf58, ARHGEF10, GRB10, GSTA1, PDE11A, SMOC1, XRCC3, FILIP1, ITGB1, APOL4, NPR1, CD22, NRXN3, NFIB, SEMA6A, CLEC4G, COL16A1, LRP5, EPB41L1, NDUFAF4, LAMP3, C6, DCDC2C, ADAMTS4, PLAAT1, CYSTM1, BCAR1, NYAP2, MET, HYAL2, TIMP3, CRYAB, LIF, TCEAL9, IGFBP4, CPS1, ZNF536, TBC1D8, KIRREL1, KLHL2, PCDH9, SYT9, ASPA, NOG, CAV1, ACP3, ASPH, SERPINA7, NHS, PEG10, DCTPP1, VAT1L, CTHRC1, RPL3L, CNNM3, AGXT2, SLC10A6, ACSM5, PTCHD4, LEAP2, EPB41L5, KIRREL3, TF, GBP6, ARMCX1, KCNH3, ZBTB8A, MPV17L2, DACH2, ANKRD62, DST, CDC42EP5, DNAAF11, NEIL1, FAM89A, NHSL2, TEK, FAM135B, CFAP210, LRRC4C, GTF2IRD1, KCNJ3, CDC26, ADAMTS18, LRP2, HDDC3, RTKN, LIMS2, TMSB4Y, SH3PXD2A, CYP39A1, TWIST2, JPH1, ASTN1, MAPK10, ZNF610, ARMCX2, CD163L1, OLFML2B, HSPB8, HMGB3, CD244, FCN1, OTOGL, TM4SF4, FPR2, ZBTB7C, KRT18, FAM177B, ZNF684, IL4I1, LYVE1, PLSCR4, GSTA2, BOC, BCL6, CLEC4C, SHISA8, LINGO1, TCEAL4, SAPCD2, PKP1, TARBP2, SLC12A8, TMEM132C, HYDIN, MUC3A, CCDC80, SNAP91, ARHGAP10, CHAD, PTN, MFAP3L, RAG1, IGFBP7, CD1C, EDAR, C11orf68, PRXL2A, RAB11FIP4, CASP5, RNF144B, NOP10, FST, PTPN14, SEMA3E, ID1, SLA, MEI4, TRIM47, ADAMDEC1, AGTR1, CD33, AOX1, PTPRR, DRC4, ABI3BP, TFPI2, SERPINC1, FFAR2, LILRA6, LARP6, CD5, SPINK1, LSM3, UBASH3A, EPHA2, DLGAP3, BLK, IL27, IGFBP1, CAMSAP3, RXFP1, FRAS1, DRAM1, SLC2A9, TNNT3, PLGLB2, BCAS1, ELMOD1, EFHD1, TOX3, CSMD2, CYP3A5, NEBL, FKBP7, SNX32, ANKS4B, PCDH11X, ENOX1, SSUH2, BAALC, DRAP1, CETN3, SGCZ, ESM1, ZNF438, CFAP221, SCN8A, PLA2G12B, ENKUR, MROH9, SRSF12, ALPK3, IGSF1, LGALS9, TGM2, SLC12A3, LIN28B, HPR, CXCL5, FILIP1L, CYB5A, PI16, UBE2L6, DDX60L, KNDC1, CPPED1, PHF21B, SHISA5, ABCD2, ANGPTL2, RAD51AP1, MGLL, B3GNT7, DNAJC22, CRIPTO, PTPRZ1, MYBPC2, TTBK1, ATRNL1, MS4A4A, CHMP5, DSC1, NOS3, EHHADH, CGAS, CYP2C8, TBX2, BST2, MYCT1, OSGIN1, ADRA2A, LAMA5, ONECUT2, AURKC, HOXD8, EFNB2, ADGRB3, BRI3, SLC16A4, TXNDC8, CCSER1, ARHGAP28, MOCS1, TWIST1, GABRB2, CATSPERT, MMP10, NDRG4, PROCR, N4BP3, STAC3, LTA, ACSL6, PTMS, ROMO1, GALNT13, XKR4, PKHD1, NTRK2, GNA11, HTRA4, SH3PXD2B, CKAP4, XDH, PALM2AKAP2, PGS1, CYP4F12, WNK3, AKAP19, PLPPR1, MYORG, NUP210L, SUSD5, C8B, GPR42, CALCRL, CD80, ZBP1, PHLDA1, PCDH18, ALDH1L1, CDH10, NOX4, NGFR, F2RL2, PITPNM3, TMEM204, ETV5, CYP1B1, RPF2, RBP5, CCL13, TRAT1, RIGI, SLFN14, ENPEP, UGCG, GXYLT2, PNMA2, TTPA, BMAL2, SH3D19, ITPKC, FYB2, EFNA1, SAMSN1, SORBS2, BANF1, ENG, VASN, MGAM2, GPC5, SRPX2, CDH4, OVOL2, MOCS2, GNAZ, BMPER, MAP2K3, SPX, GLYAT, GRAMD1B, ISOC2, C5orf47, NR2F6, ABCA6, CCBE1, HOOK2, GLT8D2, GGT5, RASIP1, GAS2L3, FABP3, FRMD6, PSD3, EBF3, IER5, CDADC1, TBX15, GPS2, PTGR1, HSPB6, MMP16, CEACAM1, HSD17B2, SLC14A2, GALNT18, FNIP2, CD46, NETO1, KCTD16, MT1M, LRRD1, RBM11, CYGB, ARSI, ISYNA1, TPO, CNTN3, ZNF703, NDN, TIPE3, SYT1, KLF9, SERTAD1, PDGFB, S100A13, STEAP1, PDE1A, BAAT, APLNR, AGBL4, CSPG4, CES1, ERRFI1, ASPN, CPLANE2, GOLGA7B, ATP8B1, MEIS3, SVEP1, ITIH3, NCS1, RTN4RL2, CXCL3, GNAI1, FOXO3, C5orf24, DPP10, MIPOL1, CAMK1G, AZGP1, LSM2, VAMP5, COL27A1, PLAC8, F10, SPATA9, INSL3, IL6, ADH6, CXADR, GPX8, CCDC198, ANKRD1, AHSG, PGCKA1, SMARCA1, HS6ST2, DNAAF1, CFHR5, IL6ST, STOX2, TSPAN12, AURKAIP1, PSPH, PKD1L3, FER1L6, IL1RAPL1, WFDC1, CNGB1, SACK1A, SAMD9L, SLC1A1, CPLX4, SELE, TIMD4, UGT2B7, CLBA1, PRKCE, LAMB4, NOCT, LRRC17, RIMS2, EBI3, FSHR, ALPL, SOD3, SORBS1, RBPMS, GPC1, COL17A1, CFI, LBP, TTC23, CHL1, NOL3, CACNA1C, SCG3, UGDH, C4orf51, CDH23, IL18RAP, FMN1, TMEM37, MKX, UNC5C, ITGA2, PI3, GSG1L, ZNF385A, AKR1E2, MEP1B, COX5B, SFTPD, CTH, KCNAB1, MSR1, TCEAL1, DNAH11, CCDC170, PLIN5, FMO3, GDPD5, ZNF728, PECAM1, SGMS2, ATP2B1, RIMS1, UNC13B, HAO1, PPP1R3A, CNTN5, SLC16A9, SLITRK2, ZBED8, B3GALNT1, LYRM1, DDX43, FRMD3, ARMC12, BSPRY, THRB, VSIG10L, FCAR, MRPL46, GAREM1, CRTAP, LYNX1, BRI3BP, TMTC1, LZTS3, CBS, RYR2, GJC1, DAPK1, DNAJC5B, COL6A3, CPM, TLCD5, LMNTD1, MOGAT2, DNPH1, CCDC86, NDUFB3, POR, P2RY1, NPR3, GLYATL1, ART4, GPR20, GABRE, MSX1, PDGFRA, AJAP1, IL17RD, EMP1, MMP8, HECW1, PHLDB1, HTR4, SYNPR, RAPGEF3, HAMP, RRS1, BHLHE22, TRIP6, FUT7, FGF7, GYS2, TUBB1, ANO7, PAPPA2, SLC17A1, C1orf35, SLCO2A1, CYP2C18, FGF10, MECOM, RNASE1, IRF2BPL, TRMT112, PRICKLE2, DCHS1, ARL4D, RALYL, BEND2, UGT2A3, FLRT2, LAIR2, SPHK1, AR, RORA, GPRC5A, MYCL, ATP6V0D2, CYP2S1, F2, COL13A1, SIGLEC12, SVOP, ADH4, CD5L, TFPI, MMP2, ESYT1, PRKD1, GAL, CFAP97D1, SLC4A9, KCNMB1, FGF2, TAF13, MKNK1, MAOA, CAMK4, RHBDL3, MAP2, ZNF98, ID4, MEGF11, CCL20, ROBO4, LMNA, AADAC, PHLDB2, BOLA2B, NPNT, GABBR2, PAK3, DAPK2, ENPP1, GGTLC2, CECR2, DLL1, VWA3B, RASSF8, TBC1D2, TMEM178B, PARVA, PGLYRP2, F13B, PABPC5, MT1G, RNF180, ISLR, DENND2A, LTK, SLC66A3, CD276, RARRES2, CDH19, LRIG3, HAO2, CNBD1, THSD1, ARHGAP20, RAB3IL1, ST8SIA1, NOL4, PIR, NFASC, ZNF415, SELENOM, TAFA4, NHP2, CAVIN2, BCHE, NCAM2, PPP1R14B, KAT2B, ACOT13, ELMO2, GADD45GIP1, HOXA7, TTYH2, RAB20, ANKFN1, TSC22D3, PTPRH, INAFM1, SMAD6, SMIM10, ELN, MYH15, EFR3B, MRPS18B, IDH1, RAPGEF4, TTC28, ORM2, MALRD1, MIX23, ANKRD30A, LRAT, OXTR, SURF6, STOML1, SLC39A14, CAMP, DDAH1, RAPGEF5, PPIC, PLIN4, SHISA6, STEAP2, TRIP10, COL14A1, TMC2, SLC22A3, PHLDA2, MT1E, FIGN, CCR2, C1S, ADAMTS1, SDK1, CCL18, CLEC14A, FRK, MBL2, SERPINF2, LMCD1, PRLR, STUM, HRAS, COCH, NR1H3, ZNF843, C12orf57, WNT16, C1orf226, MYBPHL, CABP5, CYP2D6, HS3ST3A1, TIMP4, C4BPB, ALK, FGF1, RILPL2, DGKB, APBB2, TEAD3, TAGLN, DYNLT1, COL4A5, SRCIN1, EMP2, FAM178B, NEURL3, RUNX1T1, ABCB11, TXN, LRRTM3, CHST9, CEP112, TAMALIN, BMP2, CDKN2B, PCDH12, UNC45B, DNAJC12, KIT, TEX14, JAM2, AHNAK2, UQCR10, FUT9, BAIAP2L1, TCHH, RASD1, ARMC3, UNC5A, MORN4, ARL5B, HNF4A, CISD3, HMGCLL1, ZNF471, RPIA, SOX7, ITIH5, ABCB4, THBS4, RBMS2, TNFSF10, RGS7BP, AGT, PCLO, CFAP91, FEZ1, TNFRSF18, NIPAL1, KCNT2, PCDH19, RSPO1, GIPR, COL26A1, BEX1, PIK3C2G, CELSR1, PCSK9, SYDE1, RASGEF1A, PROB1, KALRN, PLEKHG3, SEPTIN14, FNDC4, PARP9, MTARC2, B3GNT8, ADH1A, CDHR3, WLS, MARK1, PIGX, NXN, DOCK4, ADAMTS3, KLHL14, CILP2, PMEL, RBP4, CARD9, IL7R, ATP2B2, DYNLL1, PRKAR2B, SHC2, SOX17, NWD2, PTGDS, CXCL13, ANKRD24, TEX36, SAMD4A, HYAL1, PRSS41, CRMP1, SEPTIN10, CCL23, CDH5, PPBP, CTNNA3, RIMBP2, MFSD2B, ANKS1B, MASP1, ART3, TAFA1, DUSP8, LHFPL6, COL6A2, OLIG2, CBR3, MRC1, ECM2, EDNRA, HS6ST3, FAM227A, MED18, GALNT6, SYT7, NTRK3, FBLN1, SEPTIN8, ADGRG5, DMGDH, TANC1, OSMR, LRP6, GPR162, AKR1C2, NOP16, HNF1A, TRIM2, RGS10, CCN2, HSD17B6, RANGRF, CCL11, MAJIN, DHODH, GPX3, AKR1C1, CD82, ELAPOR1, MYO7B, KIF1C, APOO, ITGA9, KIF7, LOC107986837, BCL11B, DSG2, MMRN2, OR2T33, DSC2, CLMP, GCLC, GRIN2A, NOTCH4, ABCC2, TFEC, KLB, LRRTM4, KCNQ1, KIF26B, SLC26A11, CDH12, UACA, RBFOX2, ORM1, OTOA, NRP2, VWF, ITIH1, MMACHC, ZNF732, TMPRSS15, ANKRD33B, TEAD2, TPD52L1, EPB41L2, AMOTL1, CYP7A1, PGR, KCNS3, MMP26, STARD13, FMOD, FOXRED2, LHX4, CLDN14, SRPX, MYOM1, MUC5AC, TTC21A, EGFLAM, ERBB4, GRIK2, ANK2, RRAS, MAPK11, PYHIN1, KCNIP1, CIB2, MARCO, PLA2G4C, EDA2R, SERPINB1, AEBP1, DDR2, PI15, RADIL, ZNF462, BPI, WIPF3, RDH16, SPP2, COLEC11, ADIRF, MALL, AKAP5, GSDMC, CYP2J2, DOC2B, SPINT1, MAP1B, SAT1, LAMA1, CSKMT, COL6A1, VWA7, GATM, TREM2, CTTNBP2NL, F8, GLIS1, PPP1R3C, RHBDD3, RAI2, RSPH9, CNTNAP2, MOGAT1, PLA2R1, CNTN1, CXCL17, GPIHBP1, FPR3, PALLD, ITGA11, SLC30A10, MDGA2, PLAT, DENND2B, PLXNA1, GABRB1, ANKRD30B, IFIT2, CADM3, CH25H, SPRY2, SDC3, ANO1, EYA1, VSIG4, CACNA1E, UGT2B15, NR5A2, NR1I2, UNC79, FGFR3, PRELP, PLK3, APOL1, OR56B1, LIPG, PRG4, ROBO1, VAT1, MPO, NPAS2, FRMD5, GDA, KIF6, PDZK1, ETNPPL, SGCE, AAMDC, SCML2, CXCL14, PARS2, SPATA16, NTNG2, TNFRSF21, SPOCK1, CFAP43, MEGF6, DPEP2, VCAN, GABRA6, MATCAP1, FOXP2, PRTG, SLC27A2, TNFRSF17, FLT4, MAB21L2, MAPK4, CX3CR1, MTUS1, CNTNAP4, ARRB1, MAT1A, TMEM63C, HES4, G6PC1, AKAP12, NT5C3A, TPMT, HNF4G, FBXO2, CFH, PRM2, MTHFD1L, SMAD9, CDH22, FAM174B, GATA1, ADAMTS12, WNT10A, GJB2, RSPH10B2, CAMSAP2, UGT2B10, KITLG, CCN4, TBC1D16, RSPO3, COXFA4L3, SPR, RBMS3, SGK2, EPAS1, NID2, GADD45A, CARD10, GDPD4, SORCS2, NELL2, PAWR, DNAH3, STC1, C1R, TRABD2B, LOC107983987, HCN1, SLC25A34, CYP2E1, CALD1, ZFHX4, LIMK2, NPM3, SERPIND1, NRP1, EMCN, PCGF2, NLGN1, SCN7A, SOX18, MEOX1, ADAMTS5, UQCRHL, CNRIP1, LINC02798, FGFR1, IGFBP3, GRIN2B, PCSK5, CLIC5, CSF1, CSRNP3, HLA-DRB5, ADARB2, ZNF676, SERPINA5, TMEM150C, HSF2BP, PER1, CCR8, ST6GALNAC3, GNGT2, BCAT1, ST14, LRFN2, SHROOM4, BHMT2, IGFBP2, FMNL2, MYO1C, LOC102724560, SERPINH1, GUCY1A2, SCN3B, GPRC5B, ARHGEF26, TMEM150B, GRXCR1, NEFL, NAV3, ONECUT1, LPA, ALDH7A1, GRIK5, DOCK1, PIEZO2, RFTN2, EBF2, NEURL1B, TRIM22, POLR2L, GPM6B, ZNF683, STX1B, CMYA5, SLC22A25, BMP8A, MYH14, RMND5A, NFXL1, FAM124A, CCDC85B, FAM180A, BICC1, HPGD, CATSPERB, PCDH17, CD19, HHIP, KIF26A, KCNJ10, PPARGC1A, FSTL3, CD1E, ID3, ASPRV1, VEGFB, TCF21, FAT4, OLFML1, CORO2B, COL5A2, PCBD1, PNPLA3, HOXB7, CEP170B, CRIP2, BCCIP, FBXL2, MAP2K6, KRT72, SH3BGRL2, CXCL6, POF1B, OLFML3, DOCK6, FREM2, PIM3, PHYH, NTN4, ANGPTL4, UPP1, GNPDA1, ANGPTL1, KCNH4, MEP1A, SPATA18, NEXN, SLIT3, SERPINF1, GPR157, SLC41A2, SLC45A3, EMILIN1, ANGPT2, GADD45G, ITGBL1, MPDZ, RGL1, TP53I3, LGR4, ITGA4, PXDC1, TPM2, SFRP1, DCXR, TLE1, NFKB2, ANAPC11, CSTB, CLDN1, SYN2, NAV2, TTC6, CCDC175, COL5A1, ANKH, CACNG3, CFAP299, KLHL1, COA7, PON3, CIART, VTN, BUD31, DMD, VCL, SLC22A10, CISH, IMPG1, GPX2, CAPG

Column: 13059_2016_1137_MOESM1_ESM.xlsx-SurvivorControl_Only-Unnamed_0
Genes (130): LINGO2, ITSN1, SEMA6C, SHARPIN, PACSIN1, CDK1, KCNC3, KRTAP10-11, CHAC1, MYO6, RUMY2, H2BC15, GNLY, FNDC7, H2AC8, APBA1, PHGDH, SYTL3, CYP7B1, ESCO2, MNMIP1, CTU2, XRCC2, CCNE2, TYMS, TTC29, PTTG1, CENPW, CXCL8, DNAJA4, CKAP2L, H2AC12, KIAA1586, CD24, UBA52, CISD2, HJURP, TNFSF9, TICRR, H1-4, CRYBG3, RGS16, H2AC21, PCNA, GUCD1, H2BC21, ZFHX3, CHEK1, PNPLA2, DCST1, ITGB8, TECTA, MTFR2, LOXL4, ERI2, SEMA7A, CDCA2, EPHX3, C5AR2, MICB, HROB, CENPU, PATJ, HAVCR2, H3C12, PIM1, H2BC9, PDGFA, H2AC14, TRAIP, SLC37A2, UHRF1, AUNIP, TPX2, H4C1, H2BC11, CDC42BPA, HLA-DRB1, H2BC10, ADAM32, TMT1A, KIFC1, HPS1, SGIP1, ROGDI, PMP22, SLC1A5, NIPAL2, CARMIL3, H1-2, KCNJ12, SEC14L4, LSMEM2, THSD7A, CDC45, CCNA2, DDIAS, ORC1, CHSY3, CRPPA, TUBB, PRF1, MRO, BAK1, H2AC11, CARM1, E2F8, S1PR3, FBN1, GPR82, SPOCD1, SCUBE2, TSPOAP1, TEX101, RPA3, KPNA2, OPTN, CCNF, ADAMTS14, TEC, ANKRD18A, MVD, EHF, NEK2, H2BC12, FAT1, OIP5, CCNE1, FKBP8, H2BC8

Column: 13059_2016_1137_MOESM1_ESM.xlsx-Both-Unnamed_0
Genes (1111): DPYSL3, STPG2, P2RY10, FGL2, STAB2, IGF2BP2, APOC1, CAMK1, TP53I11, CYP19A1, CXCL11, ATF3, NKAIN3, VGLL3, ALDH8A1, ADGRL2, IL1R1, CXCL12, PARM1, SERPINE2, CD28, ADRA1A, DCUN1D1, PLCB1, DNAH17, RIOK3, EPB42, PCSK1N, GYPC, CACNA2D1, TG, PITHD1, SLC6A9, LRIG1, NOS1, IGSF11, HMCN1, ADM, SLC6A20, ZER1, IFIT1B, SLC6A8, SH2D6, CKS1B, MPZL3, TDO2, SHOC1, PLK2, GRIA1, CPA3, VENTX, FFAR3, SLC4A8, BRINP3, ADCY8, HBA2, TNS2, CSMD1, KEL, FOXM1, IGF2, SEMA3F, BGN, SPARCL1, STAG3, CLEC4M, P2RY2, H2BC13, MME, PLSCR1, CKS2, SULF2, HECW2, PLEKHA4, ASS1, SPTB, CLEC5A, H3C13, SPRY4, EPOP, SEMA3C, GCSAML, ABHD17C, CCNB2, NUDT3, IRAK3, GPR146, DUSP6, DHX58, IL19, SAA1, ALDH5A1, PDCD1LG2, SLC8A2, PDE4C, CNTN4, SRRD, LRRC32, CEP55, DYSF, HPN, BCAM, AIF1L, CDT1, PRRX1, LIMCH1, CDC34, TTR, GFUS, ACOT4, TBKBP1, GPR183, MYRIP, BBOF1, DUSP1, EMC3, EPN2, SYCP2L, RNF123, LSAMP, TEX11, CACNB4, PCP4L1, SUCNR1, CST7, PTPRQ, TOMM40L, ABCC4, CX3CL1, TCN2, LAP3, PCDH7, MPZ, INPP4B, BTBD19, ASCC2, KLHDC7B, NPAS3, TMEM47, LHFPL3, GPC6, APOA1, BCL2A1, TENT5C, BLVRB, TRIB3, RUFY4, ETS2, HLA-DMB, DEPP1, CIT, CACNG8, WNT7A, PREX2, LAMB1, PLEKHS1, FAM13C, MBNL3, FAM167B, SIGLEC10, GRAMD1C, ADIPOR1, DAB2IP, SEMG1, CACNG6, FABP1, USP18, RARB, KLHDC8B, SELENBP1, PPIL1, B4GALT5, SLC68A1, AK5, TP63, FRMPD4, ISG15, CDR2L, CHRDL1, ZNF366, CADPS2, ITIH2, SCD, SLC1A3, SLC25A39, MYO1B, H3C15, KCNH1, OGFRL1, CD72, FABP2, EFHC2, CXCL2, GGTA1, FAM117A, HDAC9, G0S2, NECAB1, POSTN, TMTC2, TMEM255A, CNGA4, CCN1, GRM8, SLC24A3, GULP1, IFI44, CAV2, HELZ2, FRRS1, MMP12, PFKFB3, FCER2, HRK, VCF1, CCN3, RBM38, DCN, EXOSC4, LRFN5, NALF1, NXT1, TLL1, UPB1, NBN, TSPAN5, CACNA1A, GMPR, XKR8, GALNTL6, TCIM, PSAT1, KCNG2, THBS2, PTRH1, MAL, THEM5, TAAR1, ICAM1, GRM4, ENAH, CCL2, SPATC1, C9, XAF1, HBG2, BMX, VSTM1, DDX60, DLC1, ZNF804B, FGD5, PDE10A, GNG12, KL, DZIP1, TSPAN18, PLS3, MINAR1, ANKLE1, ESAM, CLDN11, NNMT, GALNT5, MYO7A, FMN2, HRG, NEURL1, H4C2, FECH, TRIM10, KCNMA1, CADPS, COL4A1, RUNDC3A, SORD, SYNDIG1, EVPL, PHACTR1, OSCP1, PINK1, EPHA7, KCNN2, HIF3A, MRC2, LPL, AFAP1L2, CSRP2, HEMGN, SESN2, OAS3, RNASE2, ALDH1A2, HSD3B7, PALM, TIAM1, CREB3L3, CHTF18, MEDAG, TRIM64B, NR2F1, ARHGAP29, FGL1, DDAH2, HAS2, GSTO2, H4C3, FLOT1, FGG, R3HDM4, HLA-DPA1, LOC102723475, WDR49, H4C4, A2M, ERICH3, CNDP1, C1orf115, MCEMP1, SPNS3, SIX3, TMEM132D, GADD45B, H4C6, PTGIS, COL22A1, C1QTNF7, FSTL5, CSMD3, RBP1, TMEM45B, PRSS33, CTNNA2, CD302, IRAK2, MGP, LNX1, S100A8, BMP5, CYP2C9, CDCA5, NDST4, FAM124B, FAXDC2, CDC25A, GRM5, NSUN7, RAD54L, PXDN, HCRTR2, UBE2S, GLI3, IL1R2, LAMA4, NRN1, TJP1, CCL19, HNRNPCL1, SMARCD3, H4C8, CCL3, FLT1, RGS22, SERPING1, MS4A2, C1QB, SLC35F4, SOCS1, AP1S2, FERMT2, ZNF423, RASSF9, HLA-DRA, ADGRF5, SIPA1L2, GRID2, ALOX15, SMTN, APOB, GHR, TBX3, ZBTB16, PPL, CAMK2A, H2BC18, VSIG1, SYNPO, HBQ1, OPCML, CDK2, GLIPR1, MXRA5, ACVRL1, PGAP1, STRADB, GJA4, ARG1, FSCN1, ZDHHC19, GAPT, HESX1, SDS, IFI44L, PIP5K1B, SLCO4A1, HHIPL1, TMEM26, DPM2, SLC35F1, GASK1B, PDE2A, ZNF608, C8orf34, CDC20, ERCC6L, DCAF12, GPT2, AMOTL2, KCNB2, LAG3, EPSTI1, ITGAD, GABARAPL2, NELL1, THSD7B, ALOX5AP, KLC3, CCL8, H4C14, LILRA5, GPR34, CIMAP1B, RHOJ, FCN3, SLC28A3, KDR, COLEC10, PLEK2, CPNE4, COL4A2, VNN1, LRP1B, IFI35, VWCE, GPR158, SLC29A1, VLDLR, PKN3, MDK, TNFAIP3, SERPINA10, ODAD4, SLC9A4, CRTAC1, BCL6B, RPGRIP1, WSCD1, AMBP, GFRA2, OAS1, RPS6KA5, FAM174A, KRT1, CNN3, PCSK2, OPLAH, SELENOP, GC, SLC38A4, YPEL3, PPFIBP1, SDSL, CPE, S100A12, SERPINI2, LRRN1, SPIC, CASS4, C7, SEC14L3, AHNAK, TUBG1, NSG2, CPB2, TSPAN8, FABP4, CXCL9, HEPH, GREM1, STAP1, EIF2AK2, ZNF396, LRCH2, MAP7D2, ABCA1, ULBP2, PTPRT, MAP3K7CL, VCAM1, MPP1, THSD4, DIPK2B, KIF20A, LFNG, PPP1R15A, SHE, LGALS3BP, FGB, RSAD2, PML, HSD11B1, PDZK1IP1, PARP10, HERC6, PAH, DAGLA, EPB41L4B, RTP4, POLD2, DMTN, GALE, SESN3, CNTNAP3B, MSRB2, IRF7, ADH1B, PHOSPHO1, TNFAIP6, RUMY4, DNAJB2, IL18R1, MRPL17, GINS2, CTSL, EGFR, GRIN3A, KIAA1217, NFIX, EPB41, S100P, ABCA9, APOD, CDH13, PF4V1, OSBP2, SULT2A1, SGK1, CA12, PBX1, CCND1, BATF2, GUCY2C, RPS6KA2, C9orf78, NAIP, CTSD, LY6G6C, MEOX2, SNTG1, JCAD, ANKRD30BL, SLCO2B1, IFNG, H2AC7, CABP1, LGALS2, FBXO6, HERC5, CLEC4E, H2AX, ITGA7, IL5RA, PPP2R5B, PLVAP, COL3A1, PAPPA, NTM, TCF7L1, MMP9, SLC35A2, CD274, TCF7, TRPC5, IL1RAPL2, CFAP46, EHD2, RNF10, ADGRE3, AFM, NFKBIA, C3orf70, ADGRL3, CHPT1, RAP1GAP, C3, GABRG3, UBE2QL1, SIGLEC8, PTPN21, SEPTIN4, ARHGEF10L, ADAMTS19, H4C11, UBB, S100A16, BACE2, ENPP3, C19orf84, CHMP4C, SLITRK4, RND3, MAPK14, ADGRL4, MYL4, TCP11L2, CNR2, SERPINE1, EPHA6, TPST1, ADAMTSL3, SFRP2, HMOX1, SPINK5, H2BC17, PSMF1, POU6F2, BCL2L1, TM4SF1, SORCS1, PTPRB, F9, OSM, BOLA3, TMEM100, DTX1, ADAMTS9, CSF1R, DLL4, SRGAP3, H3C8, CD177, AFAP1L1, TEAD1, TUBB2B, SNCG, OR2W3, KCNJ5, NPRL3, DDIT3, H2BC6, LIFR, CELF4, RMI2, MYL6B, HMGB2, CCDC178, MUC1, H3C4, OAS2, ANGPTL3, STXBP2, PAGE2B, LGMN, KIF17, KNG1, FFAR1, TIFA, SOCS3, SEZ6, C1QC, H4C12, POTEF, FOXC1, PLXNB2, NR1H4, SNAI1, KCNH5, KCNIP4, YBX3, PTGDR2, ESPL1, DNASE1L3, UBXN6, PLA1A, H3C14, CD101, WWTR1, DIPK1B, PDE1C, CYSLTR2, CGNL1, CASKIN2, HVCN1, SLC7A2, UBE2O, TGM4, NHERF2, SKA1, SSTR3, NRG1, HSPA2, SLC26A8, MYO10, WDR72, LHX6, EGFL7, CPXM2, CYYR1, BIRC5, PIP4K2A, POLL, NAAA, RAMP2, CLEC4D, KCND1, OTOF, DCLK1, HS3ST4, BTNL9, CCDC194, CD300C, LDB2, NOS1AP, APOC3, SIAH2, TBCEL, FBXO7, GATA4, PCMTD2, CD4, LUZP2, TUBA1B, GDF15, SPATS2L, SLC4A1, ANO3, CAPN5, VASH2, FCN2, IL10, IFIT5, MEF2C, UBE2C, CCR3, ESRRG, GTSE1, RNF14, PLEKHA6, SCGB3A1, ANK1, PIGC, CPVL, LAMB3, GALNT17, USP12, ZBTB32, RAMP3, SYCE3, MT2A, H2AC13, OTX1, TEAD4, MAGI1, FRY, POLD1, GJA1, RTN1, ACSL1, SYT16, OIT3, TNC, HS3ST2, NECTIN2, GALNT15, EPHA3, PLCXD3, PDGFRB, DRICH1, BSG, PTPN13, CDK15, SEMA3D, RAB13, NR2F2, GYPB, IGFBP5, HABP2, SLC14A1, ACCS, ZNF442, CLSTN2, CNPPD1, GLDN, INPP1, RIT2, MKRN1, OLAH, CD300E, TRIM58, SNCA, FCER1G, TENM3, NALCN, FBXL7, LYZ, ARHGEF15, VIPR1, GARIN4, IL4, SLC18B1, FZD1, ZC3H12A, SMPD3, TRPM3, DEFB1, PLK1, TINAGL1, MGAT4C, GCKR, RAI14, PLTP, S100A9, BAG1, CTSE, UNC5D, PCDH15, IL1RN, ERG, GFRA1, WNK1, ACOT11, HORMAD2, TMEM233, GBP1, BATF, DDIT4, DSCAM, RNASE6, RBFOX1, SNAI2, AIM2, MARF1, MMP19, FSD1, EGR3, CMPK2, DBN1, OASL, HPD, GPR15, TENM2, STYXL1, TAT, TRDN, LGALS1, SCN1B, IFIT3, SERPINA2, PDE3A, MOV10, MFAP4, RNF11, EYA4, IQGAP3, FBXO39, GUK1, DPCD, TDRD9, CC2D2A, CDK4, PLSCR2, KLRB1, ADAMTS2, GSDME, RGL4, UGT2B4, GPR84, H3C7, IFIH1, PLA2G4A, CTSS, CD40LG, B3GALT2, CRP, USH2A, TMEM63B, NOSTRIN, FARP1, ANXA10, H3C1, FAM107A, DLG2, CRHBP, RND1, MAFF, CDK2AP2, PRTN3, SLC46A2, NCOA4, ALAS2, RAB2B, IFIT1, KCTD14, KCNE1, KCNK5, HGF, ZSWIM4, LUM, APOE, PARP12, CTNND2, CORIN, ALOX15B, RNASEH2A, TM4SF18, ACSM3, CDH11, PPP2R2C, JADE3, H2BC5, CLEC1B, TMC4, STXBP5L, PDLIM3, LRRN3, H3-5, TIMM10, C1QTNF1, C1QA, HRH4, COL1A1, PAX3, A1CF, PRKCG, HAGH, RERG, PALMD, TIGD3, LAYN, GYG1, PRDM16, HBA1, CDC42BPG, ACMSD, KIAA1958, TGFBI, FCER1A, FABP5, PAQR7, GRM1, KAT2A, RCAN3, SH2D4B, ROBO2, DYNC2I2, PLA2G2A, BNIP3L, PROX1, CP, SYNPO2, COBL, FAP, GRM7, PKD2L1, NET1, OLIG1, RANBP10, IL33, GCH1, CALN1, FOS, SLC25A37, EML1, BPGM, TSBP1, CCM2L, GSPT1, FGF13, SLC51A, TRPM2, NOVA2, NES, SHANK3, EFEMP1, ADCY3, CDH18, CAT, GLRX5, AXL, IER3, PLAU, IFI27, ALDOB, CYB561, MARCHF8, YAP1, CNTNAP5, PSMC3IP, PCOLCE2, SPRY1, FZD4, CXCL10, JUNB, CCNA1, PID1, ABCA8, CCL21, MTHFD2, SHROOM3, KCNH7, TRIM55, LGALS12, SIGLEC1, IGFLR1, ANKRD22, TMT1B, RAB44, MAF1, IFI6, ANTXR1, GBP3, MTSS2, ALB, KIFC3, JUN, DAAM2, ANGPT1, H1-6, NRG3, DNAH9, CHCHD10, GABRB3, TUBA1C, STC2, GID4, MICAL2, GGT1, MOCOS, PHLDA3, ANXA3, RUMY3, CLC, SLC16A14, PIWIL4, GRK7, CHST8, GPNMB, LY6E, FRMD7, ADA2, FGA, TACC2, PIK3R6, APOH, TRIM69, EIF2AK1, PKIG, SAP30, TNS1, FOXO4, HPSE2, H2BC14, MX1, HBB, SULF1, YOD1, CCR4, FMO2, GZMB, IFITM10, SEMA6D, PLAAT5, E2F1, PPFIA2, MIMS2, TUBB2A, PDZRN4, CAVIN1, HSPA12B, RETN, NUPR1, IFITM3, NTN1, FGF12, DSP, BOLA1, EDN1, LAMA3, HP, FKBP5, RAB42, NLGN4X, NAGA, ACVR2A, BCL2L14, EME1, ARHGAP23, MXI1, HDC, C8A, BCL3, APOA2, MPEG1, CD300LB, H2BC4, CCRL2, TMOD1, HASPIN, EVA1A, PLPP3, SHISA4
